Source: Rummagene, which extracts columns of genes from supplementary tables. Genes are given as human symbols even where the study used another organism, and not in the table's order.

Genes (54): AKAP7 ANXA1 ARHGAP18 ARPC5 ATG5 BDH2 CAMK2D CBLB CCNB1IP1 CDK6 CXCR4 ELF1 FAM131B FOXP1 GLCCI1 GTPBP8 HIVEP2 KLF12 KRR1 MCF2L2 MKLN1 NDRG1 OLIG3 PARP8 PDE4B PDE4D PHLDA1 PIK3R1 PLCXD2 PLEKHA5 PPIF PPP3CA PRDM8 PRKCQ PSMD14 PTPRK PXT1 QTMAN RBM47 RBMS1 RGS1 RPF1 RRAS2 SUSD6 SYTL2 TMEM232 TMEM64 TNFAIP3 TNFRSF11A TPRG1 TRPC3 TRPS1 TSC22D2 UBAC2
Column: 41467_2021_21299_MOESM5_ESM.xlsx-Sheet1-Unnamed_4
Caption: the “openness” in chromatin structure which can be influenced by tumor-host interactions. We identified **2**  Supplementary Data 2

Genes (221): ABCA7 ACACA AGPAT1 AIFM1 AIRIM AK2 AKIRIN1 ARHGAP1 ARL13B ASCC2 ATF6B ATIC ATOSB ATP5F1B ATP6V0B ATP6V1E1 AVPI1 BAK1 BLTP2 BRCA1 BRF2 C1GALT1C1 CABLES2 CALCOCO1 CARS1 CCDC150 CCDC159 CCDC174 CCHCR1 CCNB1 CCNB2 CDK4 CENPA CENPU CEP89 CFAP43 CHCHD2 CLIP2 CNBP CNTROB COPZ1 COQ10B COX6B1 CSRNP2 CTU1 CUEDC2 CYB5R5 DCP2 DCTN2 DHDDS DHODH DHX35 DNAJB11 DNAJC5 DNAL4 DOLPP1 DPH2 ELMOD2 ELOC ERCC2 ERGIC3 FAM120B FAM222B FCHO1 FDPS FKBP15 FKBP3 FSAF1 GAN GBF1 GNPNAT1 GOSR1 GPR3 GRAMD1C GTF2H3 GTF3C6 HILPDA HJURP HYPK IARS1 IFT54 INCENP INPP5K IP6K2 KXD1 LIMK2 LMAN2L LMBR1L LSM2 LYSMD4 MAGT1 MALSU1 MCM10 MCM5 MED6 METAP1D METTL2B MKS1 MMUT MSRB1 NCBP3 NDUFA3 NFE2L1 NFU1 NSRP1 NUBPL NUMB NUP58 OSBPL2 PAN2 PCDH1 PDCD11 PDCD2 PEX26 PHB1 PIF1 PIGT PIGU PIH1D1 PIK3C3 PMPCB PNPT1 POLM POLR1C POP5 POT1 PPCDC PPME1 PPP1R12B PSMB7 PSME1 PSMF1 PTPN1 PTRH2 R3HCC1 RACGAP1 RALGAPB RANBP3 RARS2 RBM19 RBM28 RBM42 RDH13 RHEBL1 RMC1 RNF181 RNF43 RPL13A RPL22 RSPH14 RUVBL1 SCAI SEC61A1 SEMA6C SERINC3 SIRT4 SKA1 SLC25A26 SLC25A44 SLC26A2 SLC39A11 SNRPE SPC24 SPOUT1 ST3GAL3 ST6GALNAC4 STOML2 SUFU SUPT5H SUV39H1 TASP1 TBC1D22A TBC1D23 TBL1X TCTN3 TDG TEDC2 TMA7 TMEM115 TMEM134 TMEM161A TMEM218 TMEM230 TMEM94 TPCN2 TPD52L2 TPRKB TRAPPC3 TRIP4 TTLL4 TUSC2 UBA1 UBAP1 UBE2V1 UBL7 UMPS UPF3B UQCRC1 URM1 VPS29 WDR25 XAB2 XRCC1 XRCC2 YJU2B YKT6 ZC3H11A ZNF169 ZNF17 ZNF182 ZNF251 ZNF554 ZNF587 ZNF594 ZNF627 ZNF684 ZNF691 ZNF774 ZNF775 ZNF816-ZNF321P ZNF862
Column: 41467_2021_21299_MOESM4_ESM.xlsx-Sheet1-Unnamed_4
Caption: ATAC-seq datasets exceeded the requirements of ATAC library and deep-sequencing quality guidelines (Supplementary Table 3)20,2**1**  Supplementary Data 1

Paper: PMC7881150
